Source: Rummagene, which extracts columns of genes from supplementary tables. Genes are given as human symbols even where the study used another organism, and not in the table's order.

Genes (6): ATP5PF, F2, F3, F5, F7, F8
Column: molecules-30-04717.nxml-Table_1-Formulation; molecules-30-04717.nxml-Table_2-Formulation

Paper: PMC12736199
